Paper: PMC8277549
Source: Rummagene, which extracts columns of genes from supplementary tables. Genes are given as human symbols even where the study used another organism, and not in the table's order.

Column: mmc3.xlsx-SARS_COV2-Human_PPI-Human
Caption: to the close similarity between SARS-CoV-1 and SARS-CoV-2 proteins.22, 23, 24 This multi-dimensional interactome (**Table S2**)  Table S2. SARS-CoV-2 interactions incorporated into the multi-dimensional network constructed in this platform (Sheet 1). SARS-CoV interactions incorporated into the multi-dimensional network constructed in this platform (Sheet 2)
Genes (360): AAR2, AASS, AATF, ABCC1, ACAD9, ACADM, ACE2, ACSL3, ADAM9, ADAMTS1, AGPS, AKAP8, AKAP8L, AKAP9, AKT1, ALG11, ALG5, ALG8, ANO6, AP2A2, AP2M1, AP3B1, ARF6, ARL6IP6, ATE1, ATP13A3, ATP1B1, ATP5MG, ATP6AP1, ATP6V1A, AURKA, BAG5, BCKDK, BCS1L, BRD2, BRD4, BZW2, C1orf50, CCDC86, CD209, CDK1, CDK2, CDK5RAP2, CENPF, CEP112, CEP135, CEP250, CEP350, CEP43, CEP68, CHMP2A, CHPF, CHPF2, CISD3, CIT, CLCC1, CLIP4, CNTRL, COL6A1, COLGALT1, COMT, COPS5, COQ8B, CRTC3, CSDE1, CSNK2A2, CSNK2B, CTSB, CUL2, CWC27, CYB5B, CYB5R3, DCAF7, DCAKD, DCTPP1, DDX1, DDX10, DDX21, DNAJC11, DNAJC19, DNMT1, DPH5, DPY19L1, ECSIT, EDEM3, EIF3F, EIF4E2, EIF4H, ELOB, ELOC, EMC1, ERC1, ERGIC1, ERLEC1, ERMP1, ERO1B, ERP44, ETFA, EXOSC2, EXOSC3, EXOSC5, EXOSC8, F2RL1, FAM162A, FAM8A1, FAR2, FASTKD5, FBLN5, FBN1, FBN2, FBXL12, FBXW11, FKBP10, FKBP15, FKBP7, FOXRED2, FYCO1, G3BP1, G3BP2, GCC1, GCC2, GDF15, GFER, GGCX, GGH, GHITM, GIGYF2, GLA, GNB1, GNG5, GOLGA2, GOLGA3, GOLGA7, GOLGB1, GORASP1, GPAA1, GPX1, GRIPAP1, GRPEL1, GTF2F2, HDAC2, HEATR3, HECTD1, HMOX1, HNRNPK, HOOK1, HS2ST1, HS6ST2, HSBP1, HYOU1, IDE, IKBKB, IKBKE, IL17RA, IMPDH2, INHBE, INTS4, ISG15, ITGB1, JAKMIP1, LARP1, LARP4B, LARP7, LGALS1, LMAN2, LOX, MAP7D1, MARK1, MARK2, MARK3, MAT2B, MCM2, MCM7, MDN1, MEPCE, MFGE8, MIB1, MIPOL1, MOGS, MOV10, MPHOSPH10, MRPS2, MRPS25, MRPS27, MRPS5, MTARC1, MTCH1, MYCBP2, NARS2, NAT14, NDFIP2, NDUFAF1, NDUFAF2, NDUFB9, NEK9, NEU1, NGDN, NGLY1, NHERF1, NIN, NINL, NLRX1, NOL10, NPC2, NPTX1, NSD2, NUP210, NUP214, NUP54, NUP58, NUP62, NUP88, NUP98, NUTF2, OS9, PABPC1, PABPC4, PCNT, PCSK6, PDE4DIP, PDZD11, PIGO, PIGS, PITRM1, PKP2, PLAT, PLD3, PLEKHA5, PLEKHF2, PLOD2, PMPCA, PMPCB, POFUT1, POGLUT2, POGLUT3, POLA1, POLA2, POR, PPIA, PPIL3, PPT1, PRIM1, PRIM2, PRKACA, PRKAR2A, PRKAR2B, PRKDC, PRRC2B, PSMD8, PTBP2, PTGES2, PUSL1, PVR, QSOX2, RAB10, RAB14, RAB18, RAB1A, RAB2A, RAB5C, RAB7A, RAB8A, RAE1, RALA, RAP1GDS1, RBM28, RBM41, RBX1, RDX, REEP5, REEP6, RETREG3, RHOA, RIPK1, RNF41, RPL36, RRP9, RTN4, SAAL1, SBNO1, SCAP, SCARB1, SCCPDH, SDF2, SELENOS, SEPSECS, SIAH1, SIGMAR1, SIL1, SIRT5, SLC25A21, SLC27A2, SLC30A6, SLC30A7, SLC30A9, SLC44A2, SLU7, SMOC1, SNIP1, SPART, SRP19, SRP54, SRP72, STC2, STOM, STOML2, SUN2, SUZ12, TAPT1, TARS2, TBCA, TBK1, TBKBP1, TCF12, THTPA, TIMM10, TIMM10B, TIMM29, TIMM8B, TIMM9, TLE1, TLE3, TLE5, TM2D3, TMED5, TMEM39B, TMEM97, TMPRSS2, TOMM70, TOR1A, TOR1AIP1, TRAF6, TRIM28, TRIM59, TRMT1, TSLIG3A, TUBGCP2, TUBGCP3, TYSND1, UBAP2, UBAP2L, UBC, UBE2I, UBXN8, UGGT2, UPF1, USP13, USP54, VIM, VPS11, VPS39, WASHC4, WFS1, YIF1A, ZC3H18, ZC3H7A, ZDHHC5, ZNF318, ZNF503, ZYG11B

Column: mmc3.xlsx-SARS_COV-Human_PPI-HOST-gene_symbol
Genes (102): ACE2, ADISSP, AKT1, ALB, ATF5, ATP6V1G1, BAG6, BCL2, BCL2A1, BCL2L1, BCL2L2, BTF3, CAMLG, CAV1, CCHCR1, CCL2, CD209, CD79A, CHEK2, CHMP2B, CIP2A, CLEC4G, CLEC4M, CTSL, CXCL10, CXCL8, DDAH2, DDX1, DDX5, DEDD2, EEF1A1, EIF2AK2, EIF3F, ENO1, FGL2, FKBP1A, FKBP1B, GSK3B, HGS, HNRNPA1, HNRNPCL1, IFIH1, IFITM1, IFNA1, IFTAP, IKBKB, IL6, IRF3, ISLR, JUN, KPNA1, KPNA2, MAPK1, MAPK14, MAPK8, MARK2, MARK3, MCL1, MKRN2, MKRN3, MT-CO2, MT-ND4L, NAE1, NFKB1, NFKBIA, NOMO3, NPHP3, PALS1, PHB1, PLEKHO1, PPIA, PPIB, PPIG, PPIH, PSMA2, PTGS2, RCAN3, RIGI, RSRP1, RYBP, SERPING1, SFTPD, SGTA, SMAD1, SMAD2, SMAD3, SMAD5, SMAD9, SNAP47, STAT3, STING1, SUMO1, TERF1, TGFB1, TMPRSS11D, TPSAB1, TPSB2, UBE2I, USP14, USP7, XPO1, YWHAE

Column: mmc3.xlsx-Additional_PPIs-Source
Genes (6): CAV1, JUN, PHB1, PPP1CA, VIM, XPO1

Column: mmc3.xlsx-Additional_PPIs-Target
Genes (9): CAV1, PHB1, PLA2G2A, PLA2G4A, SAA1, SAA2, SPECC1, STAT3, VIM
